Paper: PMC11088258
Source: Rummagene, which extracts columns of genes from supplementary tables. Genes are given as human symbols even where the study used another organism, and not in the table's order.

Column: mmc1.docx-1-Gene
Genes (9): FABP4 GAPDH ZIC3 TBC1D4 MAP3K5 VAV3 LEF1 IGF1R PIK3C2B

Column: mmc1.docx-2-ID
Genes (8): FABP4 MAP3K5 ZIC3 LEF1 PIK3C2B IGF1R TBC1D4 VAV3
